Paper: PMC3998676
Gene lists read by software from the paper's tables and supplementary files (Rummagene). Names were converted to human gene symbols, whatever the organism studied; row order is not kept.

Column: v1.xml-Table_2-Unnamed_0
Genes (10): VEGFB, PRKAA1, EIF4G3, RHEB, SREBF1, EIF4EBP2, NFKB1, PTEN, STAT3, RPS6
